Paper: PMC4099384
Gene lists read by software from the paper's tables and supplementary files (Rummagene). Names were converted to human gene symbols, whatever the organism studied; row order is not kept.

Column: 1471-2199-15-13-S1.docx-13-Locus; 1471-2199-15-13-S1.docx-14-Locus_1
Caption: A RVD array targeting an **1**  Additional file 1Additional Data  Click here for file
Genes (9): PPARD, LIG4, PGR, ERBB2, BBC3, NR3C2, APC, MLH1, CD52

Column: 1471-2199-15-13-S1.docx-15-Unnamed_0
Caption: A RVD array targeting an **1**  Additional file 1Additional Data  Click here for file
Genes (11): NR3C2, CD52, APC, BBC3, ERBB2, FUT8, LIG4, MLH1, PPARD, PGR, DMD
